Paper: PMC6199329
Gene lists read by software from the paper's tables and supplementary files (Rummagene). Names were converted to human gene symbols, whatever the organism studied; row order is not kept.

Column: 41598_2018_Article_33807.nxml--Upstream_Regulator
Caption: Table S9. The top ten inhibited regulators and activated regulators are presented in Tables **3**  Top 10 inhibited upstream regulators of negatively correlated miRNAs and targets identified by ingenuity IPA analysis19TGFB1MITFCSF2MYCFOXM1HGFSP1CCND1VegfPTGER2
Genes (9): TGFB1, CCND1, SP1, CSF2, MYC, FOXM1, MITF, HGF, PTGER2

Column: 41598_2018_33807_MOESM8_ESM.xlsx-Sheet1-Unnamed_2
Caption: A total of 68 significant upstream regulators were identified (Z-score > ±2, Supp. Table **S9**)  Table S9
Genes (44): MYC, MED1, RAF1, NUPR1, CCND1, HGF, BNIP3L, CDKN2A, AR, S100A6, FGF2, TBX2, EDN1, TGFB1, YAP1, EGR1, RBL2, CDKN1A, AGT, CSF2, SOX2, DYRK1A, IL1RN, KMT2D, RBL1, PTGER2, REL, ERBB2, FOXO1, RABL6, MSC, E2F3, TCF3, BRD4, CTNNB1, FOXM1, IL6, SPARC, IGFBP2, RB1, BDNF, E2F1, SP1, MITF

Column: 41598_2018_33807_MOESM3_ESM.xls-Sheet0-Unnamed_5
Caption: target genes of which 727 (294 unique) were experimentally validated (Supp. Tables S3 and **S4**)  Table S4
Genes (590): ECHDC1, RFFL, GNL3L, PIGR, MAZ, GAK, FNDC3A, MTPN, GFPT1, ERBB4, NPR3, HK2, E2F2, ATG2B, RBM19, TCF21, APLN, PELI1, JAK1, ABHD10, GOLGA5, PPM1D, IFRD1, CALCOCO2, MMP9, FBXW7, SPARC, NXN, UBE4A, SYPL1, TPM2, ACVR2A, ARID3B, IL6R, DUSP12, LRRFIP1, SLC25A24, TRPS1, PNN, RBM8A, STMN1, KCNN4, MMP3, AXIN2, FASLG, ASXL2, SGPL1, PRRG4, CLDN12, GLCCI1, HDHD2, SERPINE2, LYSET, BMP2K, FGFR1, CCND1, MRM1, PPP1R7, SP1, BMPR2, CHEK1, E2F3, OSBPL2, BMF, CYP1A1, GRB2, NLK, TRIM63, ZNF622, MRPS24, CCN5, POLR2C, ICOS, PANX1, PTGS2, RECK, RHOB, PPARA, CHMP2A, RAB21, RNASEL, AICDA, TRIM9, DNMT3A, BCL2L11, MLLT1, KLF13, PWWP2A, BCL7A, GPAM, UGT2B17, MTRR, SQSTM1, RHEBL1, VSNL1, NAA15, AKAP8, SLC35B3, SOX4, SLC25A22, ACTR1A, MDH2, AURKB, SLC25A13, MYLIP, SLC7A1, TRA, TYMS, PISD, PXDN, PURA, CIAO2A, CDKN1B, FGF7, LMNB1, MYCN, KRAS, RRP8, BSG, CSHL1, CASP7, HOXA11, SEC24A, SRPRB, LAMTOR3, CAPN8, ACTA2, BAK1, ARHGDIA, H4C1, CEBPG, DTD1, CAPRIN1, MED28, TAFA1, PRIMPOL, LAMC1, JAG1, ITGA5, CDC14B, BMP7, CSNK1D, TIA1, UBE2S, PRDM1, SMC1A, CADM1, NT5DC1, BMPR1B, IGF2R, CRP, CAMTA1, DLL1, ENPP6, OSBPL8, PDCD4, AGO3, ADSS2, RB1, TIMP3, HYAL3, HOXA5, RAF1, GRB10, GAS7, SMO, IGFBP3, ELAVL1, MET, SLC25A32, COL4A2, SOCS5, AGO1, HARS1, CDCA4, HES1, CBX7, YY1, CREB1, NCOA3, VEGFA, SCD, UVRAG, WEE1, RUNX1, SLC16A10, ANLN, COL3A1, PABIR3, CDKN2A, MYD88, SCN3A, KIF23, CA12, TRMT1, FLT3, RAB9B, MARCKS, PHKB, FGF16, PLAG1, UGT2B28, GOLPH3L, SLC12A1, RAB30, MAP2K7, SHOC2, LAMTOR5, ACSS1, SLC16A3, CDKN1C, TPM3, TGFBR1, HMGA2, CRKL, KCTD3, MRPS33, ENTPD4, GFM1, MAPRE1, ZNF385A, HDAC1, PRIM1, C1orf56, PAFAH1B2, SCYL1, CBFB, CFL2, HSP90B1, COL5A3, GRIA2, LYPLA2, PTEN, TDG, MICA, TENM2, VPS39, HACE1, TOMM34, NFIA, DMTF1, MEOX2, AARSD1, CD47, PLK1, SIRT1, TP53, ANAPC1, DICER1, MTNAP1, LOXL2, INSIG1, B3GALT4, LUZP1, CXCL8, ZBTB7A, ID2, CARD8, FGFR3, WT1, KLK10, DUS1L, CHORDC1, UGT8, MYC, SKAP2, IGF2BP1, BAMBI, HBP1, SOX5, DOCK5, CAV2, SHROOM2, NOTCH1, UBE2I, TAGLN, DSP, EIF3J, ARPC3, CCN2, TRIM71, PGC, CXCL12, IKZF4, ALOX5, FBXW11, IKZF1, HDAC4, PPARG, SMOX, APP, EIF4G2, DUSP23, YIF1B, COMMD9, FOXP1, ARL2, TUSC2, PERP, TUBB2A, IGF1R, OSGEPL1, MAPRE2, IL1RN, MSH2, PSAT1, COL4A1, GRPEL2, CBLN2, RP2, ABCF2, TPPP3, CEP63, UGP2, BDNF, TLR7, BMI1, HBEGF, MTAP, RARS1, ADGRG1, UGDH, CNTN4, VTI1B, APAF1, S1PR1, COIL, MAP2K1, ZYX, BTG2, MAFB, SERBP1, SLC12A2, CDC25A, MAPK3, NFIB, DRD3, WIPF1, DNMT3B, GPR160, NIPAL2, ITGA2, FRAT2, RAB1B, CACNA2D1, TOR2A, SPRY2, SLC38A1, RIDA, ZFP36L1, MARS2, HMOX1, ITGB3, SPRY1, ARID3A, GALNT7, CDK6, WNT1, AGO4, IL6, BNIP2, CDX2, ARID4B, ADAMTS1, PKD2, MEF2D, COL1A1, DNAJB4, ATP6V1F, NASP, MCL1, TLR4, KRT19, CDKN1A, HRAS, SLC35A1, NR4A2, STAT3, GSTM4, NOTCH4, TSPAN8, CCNE1, UTP15, PPP2R5C, WNT3A, ATF6, CCND3, TAF9B, PCTP, MECP2, PEDS1-UBE2V1, UHRF1, RHOG, SPTLC1, DIPK1A, IGF1, PGRMC1, IRS1, LIPA, EGR2, FAM3C, GTF2H1, RFT1, ANAPC16, TP63, MYBL2, RERE, RHOT1, HERC6, ERBB2, DAD1, HYOU1, HMGN3, TPM1, PRRC2A, GEMIN7, NOTCH2, DEMA1, SMAD5, MAX, IPO4, MLF1, FANCD2, NAV3, PHLDB2, KCNJ16, CASP6, DCP2, F2, CREBL2, SPCS3, NEDD4, CDC42, JUN, SEPTIN3, ATP6V0A1, OTULINL, MAP3K12, LDAH, CD276, ATAT1, RPTOR, TGFBR2, HNRNPK, THBS1, POU4F2, E2F5, COL15A1, E2F1, GATA6, MMP14, BCL2L2, LIN28A, AJUBA, DUSP2, TTC9C, ITCH, UGT2B15, SRF, NRAS, SLC25A1, SRSF10, RABL6, ARHGAP32, TLN2, FGF2, SMAD4, ACP1, FNDC3B, RPP38, MYB, CRHBP, ACP2, TNFSF9, CCNF, CDC14A, RABGAP1L, CDK5RAP1, ZNF559, FBN1, TMEM43, ATG9A, CDIPT, PPIC, NF2, RTN4, RDH10, CAPG, ID3, PPIF, ST18, IFIT5, HMGA1, SPI1, ZEB2, TRMT13, TGFB3, TET1, PDCD6IP, CCNE2, SNAP23, SERPINB5, HPF1, CEMIP2, PIK3R1, BCL2, UCP2, MRPL20, DDX19B, AGO2, IGF2BP2, FAS, TPI1, TAC1, GTPBP3, RTCA, PMS1, KITLG, ZFPM2, PNP, KLF4, SOD3, NAPG, GPR37, HSDL2, TMEM109, FBXO32, CDH5, CARHSP1, DIO3, MEF2C, TJP1, EGFR, CNOT8, MAP2K4, POLD2, LMO2, PCDHB10, ID1, RBL2, PLAU, SNX15, BACE1, ESR1, JARID2, HIPK3, VSIR, SLC1A4, BCL2L1, SIGMAR1, OMA1, TLR3, GSS, VIM, CD69, CASP3, SRPRA, DHX57, MTOR, TCL1A, FADS2, EIF4E, COL5A2, CRIM1, TXN2, RAD51C, SMAD3, CCR5, TNF, ATAD3B, CSDE1, CSF1, KPNA3, ABTB1, MAN1A1, PCGF1, CDKAL1, COL1A2, SMARCA5, GYS1, VPS45, PPT2, PAK5, IGF2BP3, CPAP, ERBB3, SLC38A5, SPRYD4, SESN1, GMFB
